Paper: PMC13789471
Gene lists read by software from the paper's tables and supplementary files (Rummagene). Names were converted to human gene symbols, whatever the organism studied; row order is not kept.

Column: hir-2026-32-4-365-Supplementary-Table-2.pdf-0-Gene
Genes (17): ZZEF1, LMNA, SREBF1, PFKFB2, ARRDC4, TXNIP, PDK4, ABCG1, CCDC200, TLCD5, NBPF20, DENND3, CPT1A, CLEC3B, KLHDC4, MYLIP, P4HA3
